Paper: PMC6774879
Gene lists read by software from the paper's tables and supplementary files (Rummagene). Names were converted to human gene symbols, whatever the organism studied; row order is not kept.

Column: v1.xml-Table_1-Gene
Genes (5): GATA3, PEX14, NRIP1, CDYL2, ESR1
